Paper: PMC10296792
Source: Rummagene, which extracts columns of genes from supplementary tables. Genes are given as human symbols even where the study used another organism, and not in the table's order.

Column: children-10-00991.pdf-2-Unnamed_1
Genes (7): GUSB, CHD7, SLC35A2, ACTA1, ASNS, ASXL1, KCNQ3
